Paper: PMC8052670
Source: Rummagene, which extracts columns of genes from supplementary tables. Genes are given as human symbols even where the study used another organism, and not in the table's order.

Column: 12935_2021_1929_MOESM5_ESM.xlsx-Sheet1-Candidate_hub
Caption: between the tumor tissues and adjacent nontumor tissues was not statistically significant (P-value > 0.0**5**)  Additional file 5: Table-S4. Validation of real hub genes
Genes (11): A2M, EPAS1, ESR1, HGF, KDR, RAPGEF4, S1PR1, STAB2, TAB2, TEK, VDR

Column: 12935_2021_1929_MOESM5_ESM.xlsx-Sheet1-qRT_PCR
Caption: between the tumor tissues and adjacent nontumor tissues was not statistically significant (P-value > 0.0**5**)  Additional file 5: Table-S4. Validation of real hub genes
Genes (7): A2M, ESR1, HGF, RAPGEF4, S1PR1, STAB2, VDR

Column: 12935_2021_1929_MOESM3_ESM.xlsx-10_GS_and_MM-Gene
Caption: between the intramodular genes. The black, blue, brown and red modules included 406, 171, 1**3**  Additional file 3: Table-S2. GS and MM in four integrated modules
Genes (957): A2M, AACS, AAK1, AASS, ABCA6, ABCC9, ABCG2, ABHD17B, ABI2, ABRACL, ACAD10, ACBD4, ACBD5, ACBD6, ACKR2, ACSL5, ADAMDEC1, ADAMTSL2, ADCY6, ADGRB1, ADGRD1, ADGRE1, ADGRG1, ADORA2A, ADRA2C, ADRB2, AGAP4, AGPAT4, AHR, AK4, AMT, ANK1, ANKDD1A, ANKDD1B, ANKRD10, ANKRD18A, ANKRD22, ANKRD24, ANKRD28, ANKRD31, ANKRD46, ANOS1, ANXA6, AOC3, AP1S3, APLNR, APOL1, APOOL, AQP7, ARHGAP10, ARHGAP20, ARHGAP35, ARHGEF1, ARHGEF10L, ARHGEF2, ARHGEF3, ARHGEF39, ARK2C, ARL17A, ARMC3, ARMCX6, ARNT2, ASB16, ASCL5, ASH1L, ASIC3, ASXL3, ATN1, ATOSA, ATP11A, ATP11C, ATP1B1, ATP2A1, ATP6V0E2, ATP6V1E2, AUTS2, B3GNT8, BACE1, BAIAP2L2, BANK1, BATF, BAZ2A, BBC3, BBS1, BCAN, BCAT1, BCKDHA, BCL7A, BCL9, BCLAF3, BEND3, BICC1, BLTP2, BMP5, BRI3BP, C1QA, C1S, C1orf115, C1orf198, C1orf35, C21orf58, C2CD4D, C7, CA14, CACNA1D, CASS4, CASZ1, CAVIN3, CBFA2T2, CBFA2T3, CBR3, CCBE1, CCDC136, CCDC3, CCDC69, CCDC71L, CCDC80, CCDC93, CCDC97, CCL26, CCL3, CCL4, CCL4L2, CCR1, CD14, CD160, CD163, CD19, CD200, CD244, CD302, CD36, CD4, CD44, CD70, CDC42SE1, CDCA4, CDH11, CDH13, CDH16, CDH3, CDK19, CDNF, CEL, CEP41, CFAP300, CGAS, CHDH, CHI3L1, CHI3L2, CHMP4C, CHRM5, CHRNA3, CHRNB2, CHST11, CIAO2A, CITED2, CLCN2, CLCNKB, CLDN12, CLIC3, CLK2, CLMB, CLPX, CLSTN1, CLU, CMKLR2, CMTM4, CMTM6, CMTM7, CNKSR2, CNTD1, CNTNAP5, COG2, COL17A1, COL25A1, COL6A3, COL9A2, COLEC11, COQ2, COX19, CP, CPED1, CPNE5, CPSF6, CPT1B, CPVL, CRBN, CREB3L1, CRIP2, CRMP1, CRYBG1, CSAD, CSF2RA, CSGALNACT1, CSNK1G1, CSNK2A3, CSPP1, CSRNP1, CST6, CTBP2, CTSK, CTSZ, CTTN, CYB561D1, CYP26A1, CYP26B1, CYP27B1, CYP2W1, CYP51A1, CYTH2, DAB1, DAB2IP, DACH1, DAND5, DCAF16, DCDC2, DCLK1, DCN, DDX11, DDX39A, DENND3, DENND4B, DIPK2B, DLC1, DLX3, DMBT1, DMWD, DNAAF9, DNAH10, DNAH14, DNAI3, DNAJA1, DNAJA4, DNAJB13, DNAJC18, DNASE1L3, DNMT3A, DPT, DPYD, DPYSL3, DSCAML1, DSTYK, DUOX1, DUSP14, DYNLT5, DYRK2, DYSF, ECM2, EGFL6, EHD2, EHD3, EHMT2, ELFN1, ELK4, ELL2, ELMO3, ELOA, EMB, ENAH, ENO3, ENPEP, ENTPD8, ENTREP2, EPAS1, EPB41L5, EPHA2, ERBB3, ERC2, ERRFI1, ESR1, EVC, FA2H, FAM107A, FAM117A, FAM13A, FAM171A1, FAM219B, FAM222B, FAM229B, FAM78B, FAM8A1, FANCC, FANK1, FAP, FAR1, FAT4, FAXDC2, FBLN5, FBXL22, FBXO8, FCGR1A, FCGR2B, FCN1, FDCSP, FER, FERMT2, FEZ1, FGD6, FGL2, FHL1, FILIP1, FLVCR1, FMNL1, FMNL3, FMO2, FOLR2, FOXA2, FOXK1, FOXL1, FRAS1, FUT8, FXYD5, FZD10, FZD4, GABRE, GABRP, GAL3ST1, GAL3ST4, GALNT16, GALNT2, GALNT5, GAP43, GBP1, GCNA, GFPT2, GFRA2, GGT5, GIMAP8, GJA1, GJB1, GK5, GLI4, GLIS3, GLS, GMNN, GNAI1, GNAO1, GNRH1, GOLGA6L9, GON4L, GPATCH2, GPR35, GPRC5A, GPX8, GREM1, H2BC18, H2BC21, H3C6, H4C16, H4C5, H6PD, HAPLN3, HCFC1, HDC, HEY2, HEYL, HGF, HIP1R, HK3, HKDC1, HLX, HMGN4, HMOX1, HOXD9, HPN, HPS5, HR, HSD11B2, HYCC1, IDUA, IFT38, IFT81, IGF1, IGFL2, IGSF5, IL10, IL18R1, IL18RAP, IL1R1, IL2RA, IL33, IL4I1, ILF3, INPP4B, IQCE, ITGA1, ITGA9, ITGB6, ITPR2, JAK3, JDP2, JRK, KANK1, KAT2B, KATNIP, KCNH2, KCNH3, KCNH4, KCNJ8, KCNMB3, KCNN4, KCTD13, KCTD7, KDR, KHDC4, KIAA0753, KIAA1549L, KIAA1614, KIAA1958, KIAA2013, KIF12, KIF19, KIFC3, KLF13, KLF9, KLHDC7B, KLHL15, KLK10, KLRF1, KRT15, KRT16, KRT17, KRT6B, L3MBTL1, LAD1, LAMA4, LAMA5, LBH, LCN12, LDB2, LEF1, LENG8, LGI2, LGR4, LHFPL2, LHX4, LIFR, LILRA1, LILRA5, LILRB2, LIN9, LINGO1, LIPM, LLGL2, LNX2, LOXL1, LPAR2, LPIN1, LRP1, LRRC37A3, LRRC37B, LRRFIP2, LRRN3, LTF, LXN, LY6E, LY6G5B, LZTS2, MAFB, MAMDC4, MAN1A1, MAN1C1, MAOB, MAP3K1, MAP3K21, MAP3K5, MAP3K9, MAP4K3, MAPK12, MAPT, MARCO, MATN3, MATR3, MDM4, MED25, MERTK, METTL9, MFAP4, MGAT2, MGP, MICAL1, MICALL2, MICU3, MINDY2, MINK1, MLF1, MLLT6, MMACHC, MMP14, MMP28, MNX1, MOB3A, MOCOS, MOK, MPDZ, MRC1, MROH1, MRPL46, MS4A6A, MS4A7, MSH3, MSH5, MSI2, MTCL2, MTFR1, MTHFD1L, MTHFD2, MTHFS, MTMR10, MTSS2, MYB, MYCBPAP, MYCT1, MYD88, MYLK, MYO1C, MYOF, MYOM3, MYRF, NAV1, NBL1, NCAM2, NCCRP1, NDUFAF1, NEO1, NES, NHERF2, NINJ2, NIPA1, NIPSNAP2, NLGN3, NLGN4X, NLRP9, NOX5, NPEPL1, NPFFR1, NPM2, NR0B2, NR2C2AP, NRARP, NRBF2, NRCAM, NRG4, NRIP3, NRSN1, NSD1, NT5C, NT5C3A, NT5DC1, NTM, NUDT11, NUDT17, NUGGC, NUP62, NUS1, NVL, NXF3, OAT, OBSCN, OCA2, ODF2L, OFD1, OLFM4, OLFML1, OLFML2B, ORAI3, OSBPL11, OTX1, P2RX6, P2RY13, PABIR1, PAK6, PALMD, PAN2, PANK3, PAPSS2, PAQR5, PAQR6, PBX4, PCLO, PCNX3, PCOLCE, PCOLCE2, PDE12, PDE2A, PDE9A, PDGFA, PDK2, PDLIM4, PDLIM5, PDPN, PDPR, PEG3, PER3, PEX19, PEX3, PGM2L1, PGM5, PHIP, PHLDA1, PIGC, PITPNM3, PKIA, PKN1, PLA2G4D, PLA2G4F, PLA2G5, PLAU, PLAUR, PLCD4, PLOD1, PLOD2, PLSCR4, PLVAP, PLXNA1, PLXNA3, PODXL, POGK, PPARG, PPM1K, PPP1R37, PRCP, PRDM4, PRKAB2, PRMT2IP, PROCA1, PROSER3, PRPF40B, PRR12, PRR15, PRR16, PRRT2, PRSS16, PRSS23, PRX, PTP4A1, PTPN14, PTPN3, PTPRR, PYGO2, QPCT, RAB11FIP1, RAB11FIP4, RAB17, RAB31, RAB3IP, RAB41, RAB6B, RABL2A, RABL2B, RAC2, RAC3, RAD51D, RAF1, RAI1, RALGPS1, RAP1GAP, RAP1GAP2, RAPGEF4, RASAL1, RASGRP4, RASL11A, RASSF7, RBM34, RCAN3, RCBTB2, RCL1, RDH13, REPS1, RFTN1, RFX8, RGPD8, RGS19, RHEX, RHOV, RHPN1, RIPK3, RND3, RNF125, RNF217, RNF44, RSPH14, RSPO3, RTL10, RUFY2, RUNDC3A, RUNDC3B, RUNX1, RUSC1, S100A1, S100A4, S100A8, S100P, S1PR1, SACK1H, SAT1, SCAMP3, SCEL, SCGB1D2, SCGB3A1, SCNN1D, SCX, SDSL, SEC16B, SEC23A, SEC24D, SEMA3A, SEMA3C, SEMA4D, SEMA5B, SEMA7A, SEPSECS, SERINC1, SERPINB9, SERPINE1, SERPINH1, SFI1, SFRP4, SFTA2, SGK1, SH2D4B, SH3BGRL2, SH3BGRL3, SH3BP5, SHE, SIGLEC1, SIPA1L3, SIX4, SLC13A3, SLC13A4, SLC16A8, SLC22A5, SLC25A12, SLC25A15, SLC25A16, SLC25A33, SLC25A45, SLC26A1, SLC27A1, SLC2A10, SLC2A13, SLC2A5, SLC2A9, SLC34A3, SLC35E4, SLC35F2, SLC38A1, SLC38A5, SLC39A1, SLC39A6, SLC41A1, SLC45A4, SLC46A3, SLC4A3, SLC60A1, SLC6A6, SLCO2B1, SLFN13, SLIT2, SMCR8, SMG5, SMOC1, SMPD1, SMURF2, SMYD2, SNX9, SOCS3, SOCS7, SOX21, SOX5, SOX7, SOX9, SPARC, SPATA20, SPDYE2, SPEF2, SPINDOC, SPPL2A, SPRED1, SRCAP, SRMS, SRRM5, SSR2, ST3GAL1, ST6GALNAC3, ST6GALNAC6, STAB1, STAB2, STEAP1B, STEAP4, STK36, STRA6, SUCO, SULT1A1, SULT1A2, SUSD3, SYNE1, SYNPO2, TAB2, TAF4B, TARBP1, TBX18, TBX6, TC2N, TCAIM, TCERG1, TCF21, TCTN2, TEK, TEKTIP1, TENM2, TENM4, TENT5A, TENT5C, TET3, TEX22, TFAP4, TFPI, THY1, TIAM1, TIGD1, TIGD5, TIMD4, TIMP1, TLDC2, TLR4, TMEM100, TMEM119, TMEM131L, TMEM132B, TMEM143, TMEM154, TMEM200A, TMEM253, TMEM254, TMEM26, TMEM45A, TMEM47, TMEM51, TMEM72, TMEM79, TMEM87A, TMLHE, TMPRSS4, TNFRSF1B, TNFRSF4, TNFSF9, TNNT2, TNS2, TNS4, TP53BP1, TP53TG5, TPBGL, TPGS2, TPM2, TPMT, TPRG1, TPRG1L, TRANK1, TRIM29, TRIM47, TRIM52, TRIM56, TRIM67, TRIOBP, TRMT9B, TRPC4, TSEN54, TSLP, TSPAN5, TSPYL1, TSSK4, TSSK6, TTC13, TTC23L, TTC39B, TTLL4, TUBG2, TUFT1, TWIST2, UBALD1, UBAP2L, UBXN10, UFC1, UGT8, UNC119B, USH1C, USH2A, USP21, USP30, USP49, UVSSA, VCAN, VDR, VGLL1, VGLL3, VILL, VIM, VN1R1, VPS45, VSIG10, VSIG4, VWA5B2, VWA7, VXN, WDR73, WDR91, WHRN, WNK2, XAF1, XRCC1, XYLT1, ZBED8, ZBTB26, ZBTB32, ZBTB45, ZCCHC18, ZCCHC24, ZFAND5, ZFC3H1, ZFHX4, ZFP41, ZFP62, ZMIZ2, ZNF112, ZNF117, ZNF124, ZNF169, ZNF275, ZNF283, ZNF337, ZNF384, ZNF385C, ZNF431, ZNF446, ZNF485, ZNF512, ZNF514, ZNF519, ZNF587, ZNF594, ZNF605, ZNF618, ZNF623, ZNF629, ZNF630, ZNF646, ZNF669, ZNF678, ZNF692, ZNF70, ZNF714, ZNF740, ZNF766, ZNF875, ZRANB1

Column: 12935_2021_1929_MOESM4_ESM.xlsx-Red_hub_list-Gene
Caption: Forty genes were selected and comprised the Red_Hub gene list (Fig. 2e, Additional file **4**)  Additional file 4: Table-S3. The genes in red_hub list and PPI_hub list
Genes (231): A2M, AASS, ABCA6, ABCC9, ABCG2, ABHD17B, ABRACL, ACKR2, ADAMTSL2, ADGRD1, ADORA2A, ADRA2C, ADRB2, AGPAT4, AHR, ANKRD28, AOC3, AP1S3, APLNR, ARHGAP10, ARHGEF3, ARHGEF39, ARK2C, AUTS2, BACE1, BATF, BMP5, C7, CBFA2T3, CCDC136, CCDC3, CD200, CD302, CD36, CITED2, CLSTN1, CLU, CMTM6, COL17A1, COLEC11, COQ2, CPED1, CPNE5, CRBN, CSRNP1, CYP26A1, DAB1, DACH1, DCLK1, DCN, DDX39A, DENND3, DIPK2B, DLX3, DNAI3, DNAJA1, DNAJA4, DNAJC18, DNASE1L3, DPT, DPYD, DSCAML1, DYNLT5, DYSF, ECM2, EHD3, ELFN1, ELL2, ELOA, EMB, ENPEP, EPAS1, ERRFI1, ESR1, FA2H, FAM107A, FAM117A, FAM13A, FAR1, FAT4, FBLN5, FBXO8, FERMT2, FILIP1, FMO2, GALNT16, GFRA2, GGT5, GIMAP8, GNAI1, GNAO1, H6PD, HDC, HEYL, HGF, HKDC1, HPS5, HSD11B2, HYCC1, IL1R1, IL33, INPP4B, ITGA9, JDP2, KAT2B, KCNJ8, KDR, KIAA2013, KIF19, KLF9, LAD1, LCN12, LDB2, LEF1, LHFPL2, LPIN1, LRRFIP2, LRRN3, MAMDC4, MAN1A1, MAN1C1, MATN3, MERTK, MFAP4, MGAT2, MGP, MICAL1, MICU3, MNX1, MPDZ, MYCT1, MYD88, MYLK, MYRF, NCCRP1, NLGN4X, NPEPL1, NR2C2AP, NRBF2, NT5C, NT5DC1, NUGGC, NUS1, OAT, OLFML1, OSBPL11, P2RX6, PABIR1, PALMD, PAPSS2, PCOLCE2, PDE12, PDE2A, PDLIM5, PEG3, PER3, PEX3, PGM5, PKN1, PLA2G5, PLSCR4, PLVAP, PODXL, PPM1K, PRCP, RAF1, RAPGEF4, RASL11A, RCBTB2, RCL1, REPS1, RGPD8, RHEX, RIPK3, RNF125, RSPH14, RUNDC3B, S1PR1, SAT1, SCEL, SCGB3A1, SEC23A, SEC24D, SERINC1, SFRP4, SH3BGRL2, SH3BP5, SHE, SLC13A3, SLC25A12, SLC25A33, SLC2A10, SLC2A9, SLC35F2, SLC46A3, SMPD1, SNX9, SOX5, SOX7, ST6GALNAC3, STAB2, STEAP4, SUSD3, SYNE1, SYNPO2, TAB2, TC2N, TCAIM, TCF21, TEK, TENT5A, TENT5C, TFPI, TIMP1, TMEM119, TMEM131L, TMEM154, TNFRSF4, TNS4, TPRG1L, TRANK1, TRIM47, TRIOBP, TSPYL1, TTC39B, UBXN10, VDR, XAF1, ZCCHC24, ZFAND5, ZFHX4

Column: 12935_2021_1929_MOESM4_ESM.xlsx-PPI_hub_list-Name
Caption: Forty genes were selected and comprised the Red_Hub gene list (Fig. 2e, Additional file **4**)  Additional file 4: Table-S3. The genes in red_hub list and PPI_hub list
Genes (40): A2M, AASS, ABCG2, ADRA2C, ADRB2, AHR, APLNR, CLU, CMTM6, CYP26A1, DCN, DPT, DPYD, EPAS1, ESR1, FA2H, FBLN5, GNAI1, GNAO1, HGF, IL1R1, KAT2B, KDR, LEF1, MFAP4, MYD88, OAT, PRCP, RAF1, RAPGEF4, S1PR1, SAT1, SLC25A12, SLC2A10, SNX9, STAB2, TAB2, TEK, TIMP1, VDR

Column: 12935_2021_1929_MOESM1_ESM.xlsx-TCGA_ICC_DEG_final_cancer-Gene
Caption: analysis. The clinicopathological characteristics of the aforementioned 30 iCCA patients are listed in Table **1**  Additional file 1: Table-S1. The list of the 1019 DEGs in 29 iCCA samples from TCGA
Genes (1006): A2M, AACS, AAK1, AASS, ABCA6, ABCC9, ABCG2, ABHD17B, ABI2, ABRACL, ACAD10, ACBD4, ACBD5, ACBD6, ACKR2, ACSL5, ADAMDEC1, ADAMTSL2, ADCY6, ADGRB1, ADGRD1, ADGRE1, ADGRG1, ADORA2A, ADRA2C, ADRB2, AGAP4, AGPAT4, AHR, AK4, AKNAD1, AMT, ANK1, ANKDD1A, ANKDD1B, ANKRD10, ANKRD18A, ANKRD22, ANKRD24, ANKRD28, ANKRD31, ANKRD46, ANOS1, ANXA6, AOC3, AP1S3, APLNR, APOL1, APOOL, AQP7, ARHGAP10, ARHGAP20, ARHGAP35, ARHGEF1, ARHGEF10L, ARHGEF2, ARHGEF3, ARHGEF39, ARK2C, ARL17A, ARMC3, ARMCX6, ARNT2, ASB16, ASCL5, ASH1L, ASIC3, ASIC4, ASXL3, ATN1, ATOSA, ATP11A, ATP11C, ATP1B1, ATP2A1, ATP6V0E2, ATP6V1E2, AUTS2, AVPR1B, B3GNT8, BACE1, BAIAP2L2, BANK1, BATF, BAZ2A, BBC3, BBS1, BCAN, BCAT1, BCKDHA, BCL7A, BCL9, BCLAF3, BEND3, BICC1, BLTP2, BMP5, BRI3BP, C1QA, C1S, C1orf115, C1orf198, C1orf35, C21orf58, C2CD4D, C7, CA14, CACNA1D, CASS4, CASZ1, CAVIN3, CBFA2T2, CBFA2T3, CBR3, CCBE1, CCDC136, CCDC3, CCDC42, CCDC69, CCDC71L, CCDC80, CCDC93, CCDC97, CCL23, CCL26, CCL3, CCL4, CCL4L2, CCR1, CD14, CD160, CD163, CD19, CD200, CD244, CD302, CD36, CD4, CD44, CD70, CDC42SE1, CDCA4, CDH11, CDH13, CDH16, CDH3, CDK19, CDNF, CDSN, CEL, CEP41, CFAP300, CGAS, CHDH, CHI3L1, CHI3L2, CHMP4C, CHRM5, CHRNA3, CHRNB2, CHST11, CIAO2A, CITED2, CLCN2, CLCNKB, CLDN12, CLIC3, CLK2, CLMB, CLPX, CLSTN1, CLU, CMKLR2, CMTM4, CMTM6, CMTM7, CNKSR2, CNTD1, CNTNAP5, COG2, COL17A1, COL25A1, COL6A3, COL9A2, COLEC11, COQ2, COX19, CP, CPA6, CPED1, CPNE5, CPSF6, CPT1B, CPVL, CRBN, CREB3L1, CRIP2, CRMP1, CRYBG1, CSAD, CSF2RA, CSGALNACT1, CSNK1G1, CSNK2A3, CSPP1, CSRNP1, CST6, CTBP2, CTSK, CTSZ, CTTN, CYB561D1, CYP26A1, CYP26B1, CYP27B1, CYP2W1, CYP51A1, CYTH2, DAB1, DAB2IP, DACH1, DAND5, DAW1, DCAF16, DCDC2, DCLK1, DCN, DCT, DDX11, DDX39A, DENND3, DENND4B, DIPK2B, DLC1, DLX3, DMBT1, DMWD, DNAAF9, DNAH10, DNAH14, DNAI3, DNAJA1, DNAJA4, DNAJB13, DNAJC18, DNASE1L3, DNMT3A, DPT, DPYD, DPYSL3, DRD1, DSCAML1, DSTYK, DUOX1, DUSP14, DYNLT5, DYRK2, DYSF, ECM2, EGFL6, EHD2, EHD3, EHMT2, ELAVL3, ELFN1, ELK4, ELL2, ELMO3, ELOA, EMB, ENAH, ENO3, ENPEP, ENTPD8, ENTREP2, EPAS1, EPB41L5, EPHA2, ERBB3, ERC2, ERRFI1, ESR1, EVC, FA2H, FAM107A, FAM117A, FAM13A, FAM171A1, FAM219B, FAM222B, FAM229B, FAM78B, FAM8A1, FANCC, FANK1, FAP, FAR1, FAT4, FAXDC2, FBLN5, FBXL22, FBXO8, FCGR1A, FCGR2B, FCN1, FDCSP, FER, FERMT2, FEZ1, FGD6, FGL2, FHL1, FILIP1, FLVCR1, FMNL1, FMNL3, FMO2, FOLR2, FOXA2, FOXK1, FOXL1, FRAS1, FUT8, FXYD5, FZD10, FZD4, GABRE, GABRP, GAL3ST1, GAL3ST4, GALNT16, GALNT2, GALNT5, GAP43, GBP1, GCK, GCNA, GFPT2, GFRA2, GGT5, GIMAP8, GJA1, GJB1, GK5, GLI4, GLIS3, GLS, GMNN, GNAI1, GNAO1, GNRH1, GOLGA6L9, GOLGA8M, GON4L, GPATCH2, GPR35, GPRC5A, GPX8, GREM1, H2BC18, H2BC21, H3-4, H3C6, H4C16, H4C5, H6PD, HAPLN3, HCFC1, HDC, HEY2, HEYL, HGF, HIP1R, HK3, HKDC1, HLX, HMGCLL1, HMGN4, HMOX1, HOXD9, HPN, HPS5, HR, HSD11B2, HTR1F, HYCC1, IDUA, IFT38, IFT81, IGF1, IGFL2, IGSF5, IL10, IL18R1, IL18RAP, IL1R1, IL2RA, IL31RA, IL33, IL4I1, ILF3, INPP4B, IQCE, ITGA1, ITGA9, ITGB6, ITPR2, JAK3, JDP2, JRK, KANK1, KAT2B, KATNIP, KCNE1, KCNH2, KCNH3, KCNH4, KCNH5, KCNJ8, KCNMB3, KCNN4, KCTD13, KCTD7, KDR, KHDC4, KIAA0753, KIAA1549L, KIAA1614, KIAA1958, KIAA2013, KIF12, KIF19, KIFC3, KLF13, KLF9, KLHDC7B, KLHL15, KLK10, KLRF1, KRT15, KRT16, KRT17, KRT40, KRT6B, KRT79, L3MBTL1, LAD1, LAMA4, LAMA5, LBH, LCN12, LDB2, LEF1, LENG8, LGI2, LGR4, LHFPL2, LHX4, LIFR, LILRA1, LILRA5, LILRB2, LIN9, LINGO1, LIPM, LLGL2, LNX2, LOXL1, LPAR2, LPIN1, LRP1, LRRC37A3, LRRC37B, LRRFIP2, LRRN3, LTF, LXN, LY6E, LY6G5B, LZTS2, MAFB, MAMDC4, MAN1A1, MAN1C1, MAOB, MAP3K1, MAP3K21, MAP3K5, MAP3K9, MAP4K3, MAPK12, MAPT, MARCO, MATN3, MATR3, MDM4, MED25, MERTK, METTL9, MFAP4, MGAT2, MGP, MICAL1, MICALL2, MICU3, MINDY2, MINK1, MLF1, MLLT6, MMACHC, MMP14, MMP28, MNX1, MOB3A, MOCOS, MOK, MPDZ, MRAP, MRC1, MROH1, MRPL46, MS4A6A, MS4A7, MSH3, MSH5, MSI2, MTCL2, MTFR1, MTHFD1L, MTHFD2, MTHFS, MTMR10, MTSS2, MUC5AC, MYADML2, MYB, MYCBPAP, MYCT1, MYD88, MYLK, MYO1C, MYOF, MYOM3, MYRF, NAV1, NBL1, NCAM2, NCCRP1, NDP, NDUFAF1, NEO1, NES, NHERF2, NINJ2, NIPA1, NIPSNAP2, NLGN3, NLGN4X, NLRP9, NMU, NOX5, NPEPL1, NPFFR1, NPM2, NR0B2, NR2C2AP, NRARP, NRBF2, NRCAM, NRG4, NRIP3, NRSN1, NSD1, NT5C, NT5C3A, NT5DC1, NTM, NUDT10, NUDT11, NUDT17, NUGGC, NUP62, NUS1, NVL, NXF3, OAT, OBSCN, OCA2, ODAM, ODF2L, OFD1, OLFM4, OLFML1, OLFML2B, ORAI3, OSBPL11, OTOP3, OTP, OTX1, OVCH1, P2RX6, P2RY13, PABIR1, PADI4, PAK6, PALMD, PAN2, PANK3, PAPSS2, PAQR5, PAQR6, PBX4, PCLO, PCNX3, PCOLCE, PCOLCE2, PDE12, PDE2A, PDE9A, PDGFA, PDK2, PDLIM4, PDLIM5, PDPN, PDPR, PEG3, PER3, PEX19, PEX3, PGM2L1, PGM5, PHIP, PHLDA1, PIGC, PITPNM3, PKHD1L1, PKIA, PKN1, PLA2G4D, PLA2G4F, PLA2G5, PLAU, PLAUR, PLCD4, PLOD1, PLOD2, PLSCR4, PLVAP, PLXNA1, PLXNA3, PNPLA1, PODXL, POGK, POPDC3, PPARG, PPM1K, PPP1R37, PRCP, PRDM4, PRIMA1, PRKAB2, PRMT2IP, PROCA1, PROSER3, PRPF40B, PRR12, PRR15, PRR16, PRRT2, PRSS16, PRSS23, PRX, PTP4A1, PTPN14, PTPN3, PTPRR, PYGO2, QPCT, RAB11FIP1, RAB11FIP4, RAB17, RAB31, RAB3IP, RAB41, RAB6B, RABL2A, RABL2B, RAC2, RAC3, RAD51D, RAF1, RAI1, RALGPS1, RAP1GAP, RAP1GAP2, RAPGEF4, RASAL1, RASGRP4, RASL11A, RASSF7, RBM34, RCAN3, RCBTB2, RCL1, RDH13, REPS1, RFTN1, RFX8, RGPD8, RGS19, RHEX, RHOV, RHPN1, RIPK3, RND3, RNF125, RNF217, RNF44, RSPH14, RSPO2, RSPO3, RTL10, RUFY2, RUNDC3A, RUNDC3B, RUNX1, RUSC1, S100A1, S100A12, S100A4, S100A8, S100P, S1PR1, SACK1H, SAT1, SCAMP3, SCEL, SCGB1D2, SCGB3A1, SCNN1D, SCX, SDSL, SEC16B, SEC23A, SEC24D, SEMA3A, SEMA3C, SEMA4D, SEMA5B, SEMA7A, SEPSECS, SERINC1, SERPINB9, SERPINE1, SERPINH1, SFI1, SFRP4, SFTA2, SGK1, SH2D4B, SH3BGRL2, SH3BGRL3, SH3BP5, SHE, SIGLEC1, SIPA1L3, SIX4, SLC13A3, SLC13A4, SLC16A8, SLC22A5, SLC25A12, SLC25A15, SLC25A16, SLC25A33, SLC25A45, SLC26A1, SLC27A1, SLC2A10, SLC2A13, SLC2A5, SLC2A9, SLC34A3, SLC35E4, SLC35F2, SLC38A1, SLC38A5, SLC39A1, SLC39A6, SLC41A1, SLC45A4, SLC46A3, SLC4A10, SLC4A3, SLC60A1, SLC6A2, SLC6A3, SLC6A6, SLC8A3, SLCO2B1, SLFN13, SLIT2, SMCR8, SMG5, SMIM23, SMOC1, SMPD1, SMURF2, SMYD2, SNCB, SNX31, SNX9, SOCS3, SOCS7, SOX21, SOX5, SOX7, SOX9, SPARC, SPATA20, SPDYE2, SPEF2, SPINDOC, SPPL2A, SPRED1, SPTA1, SRCAP, SRMS, SRRM5, SSR2, ST3GAL1, ST6GALNAC3, ST6GALNAC6, ST8SIA6, STAB1, STAB2, STEAP1B, STEAP4, STK36, STRA6, SUCO, SULT1A1, SULT1A2, SUSD3, SYNE1, SYNPO2, TAB2, TAF4B, TARBP1, TBX18, TBX6, TC2N, TCAIM, TCERG1, TCF21, TCTN2, TEK, TEKTIP1, TENM2, TENM4, TENT5A, TENT5C, TET3, TEX22, TFAP4, TFPI, THY1, TIAM1, TIGD1, TIGD5, TIMD4, TIMP1, TLDC2, TLR4, TMEM100, TMEM119, TMEM131L, TMEM132B, TMEM143, TMEM154, TMEM200A, TMEM253, TMEM254, TMEM26, TMEM45A, TMEM47, TMEM51, TMEM72, TMEM79, TMEM87A, TMLHE, TMPRSS4, TNFRSF1B, TNFRSF4, TNFSF9, TNNT2, TNS2, TNS4, TP53BP1, TP53TG5, TPBGL, TPGS2, TPM2, TPMT, TPRG1, TPRG1L, TRANK1, TRAPPC3L, TRIM29, TRIM47, TRIM52, TRIM56, TRIM67, TRIOBP, TRMT9B, TRPC4, TSEN54, TSLP, TSPAN5, TSPYL1, TSSK4, TSSK6, TTC13, TTC23L, TTC39B, TTLL4, TUBG2, TUFT1, TWIST2, UBALD1, UBAP2L, UBXN10, UFC1, UGT8, UNC119B, USH1C, USH2A, USP21, USP30, USP49, UVSSA, VCAN, VDR, VGLL1, VGLL3, VILL, VIM, VN1R1, VPS45, VSIG10, VSIG4, VWA5B2, VWA7, VXN, WDR73, WDR91, WHRN, WNK2, XAF1, XRCC1, XYLT1, ZBED2, ZBED8, ZBTB26, ZBTB32, ZBTB45, ZCCHC18, ZCCHC24, ZFAND5, ZFC3H1, ZFHX4, ZFP41, ZFP62, ZMIZ2, ZNF112, ZNF117, ZNF124, ZNF169, ZNF275, ZNF283, ZNF337, ZNF384, ZNF385C, ZNF431, ZNF446, ZNF485, ZNF512, ZNF514, ZNF519, ZNF587, ZNF594, ZNF605, ZNF618, ZNF623, ZNF629, ZNF630, ZNF646, ZNF669, ZNF678, ZNF692, ZNF70, ZNF714, ZNF740, ZNF766, ZNF875, ZRANB1
